Paper: PMC4464707
Gene lists read by software from the paper's tables and supplementary files (Rummagene). Names were converted to human gene symbols, whatever the organism studied; row order is not kept.

Column: 40104_2015_22_MOESM2_ESM.docx-5-Gene_ID
Genes (10): BMPR2 CD28 CD34 ETV6 GJA1 HSPA2 PECAM1 PML PTEN SRF
